Source: Rummagene, which extracts columns of genes from supplementary tables. Genes are given as human symbols even where the study used another organism, and not in the table's order.

Genes (204): COL3A1, RBP7, SLC35A1, GBP2, EPHA3, HES4, WNK3, PNRC1, PABPC5, UGT2B10, KLK2, TAF1C, TNFRSF12A, ARHGEF25, ACBD7, CTNNA3, PRSS23, ARHGAP29, PURA, PGM1, IFI44, EIF4E3, ISYNA1, SMARCD3, DST, SYTL2, PRTG, ZNF711, PXDN, UGT2B11, CFAP69, FADS2, MAPK13, LTN1, MCM5, ZNF292, CDKN1A, CRAT, WDR76, NEDD9, LTBP2, NEMP2, SLC22A3, THRB, TUBB3, CD24, TMEM38B, ATP1B1, LMNB1, FADS1, LRATD1, SMAP1, WLS, AGR2, RAMP1, BAHCC1, MAGEB6, H1-2, UGT8, ABCD3, TTYH2, PGM3, DTX3, MT-ND1, RHOU, FRAS1, HOXC9, TNFRSF19, PBX1, HSD17B12, GTF3C6, MED19, TSPAN5, ZPLD1, MAGEC2, HS6ST2, RALYL, GTF2H5, TLE3, CERS1, LHFPL2, JAG1, PLA2G2A, EPS8L1, CCDC80, KCNMA1, VTA1, GDF15, DYNLT1, ALDH5A1, RAD51AP1, ADRA2A, EFNB2, S100A11, SMOC2, LCP1, DSC2, NKX3-1, DHRS13, IQGAP2, OSGIN1, PLA2G7, LAMA3, CDK19, GRIK1, HMGCS2, MAP1A, UGT2B28, UBE2J1, RDH10, MANEA, HSPB8, KCNQ5, MITF, PAGE1, APLP1, SYT4, SOX9, VAV3, IGFBP3, BRIP1, CD163L1, KLHL26, PHF19, DNAI7, MIPEP, PTGFR, NAALADL2, ANKRD65, PTPRK, MCTP2, PLEKHG4, BMPR1B, PTPRB, KLK4, JADE2, GHDC, IGF2BP3, FZD2, ELOVL7, TLE1, ZMYND12, ADAMTS1, EPHA6, TYMP, RARS2, NPC1, SI, CLEC7A, SPART, STK32A, DHRS2, HES6, FSTL1, GASK1B, BCAS1, VIM, GNAI1, IGIP, LYRM2, TPM4, COLGALT2, EZR, IL36RN, GPRIN2, DOCK3, TAX1BP1, NAB1, ANKRD29, GLI3, UGT2B17, BEND4, NMU, APLN, TARS3, UGT2B15, TMSB15A, C17orf107, UGT2B7, GPC6, DNAJC22, TMPRSS13, H1-0, CLU, STAC, ORC3, MYO1B, PCLAF, TIFA, FABP6, ZNF728, TBC1D4, ELF1, TNFRSF18, SYNJ2, ABCA12, RHBDF2, NEXMIF, HLF, IYD, GTPBP2, COL5A2, BFSP1, KLK3
Column: 41598_2023_45199_MOESM2_ESM.xlsx-DGE_androgen_deprivation-Gene_Name
Caption: expressed genes when alternative MED19 is overexpressed, with only 22 genes overlapping (Supplementary Table **S1**)  Supplementary Table S1

Genes (305): DSC2, FAS, MCTP2, HELLS, MFSD2A, GATA2, ISYNA1, GNAI1, FAM111B, NPC1, C17orf107, DNAJC22, E2F8, EPHA3, PCLAF, SMC4, UNC5B, KIF14, HLF, ZNF704, H1-2, FUOM, HMGCS2, MAP3K7, CNN2, RBP7, GULP1, KLF13, ALDH4A1, SGK1, CNTNAP4, PLCG2, ARHGAP11A, H4C1, LRRCC1, PTPN14, SPIN4, FN1, PLA2G2A, BRIP1, TUBB2A, TRPM4, SLC38A4, MT-CO1, CTNNA3, IRF7, IYD, MKI67, DEPDC1, FLNA, ELOVL7, DSC1, FSTL1, COL12A1, SMOC2, MT-ND4, NKX3-2, CENPF, BMF, LARGE1, F12, EIF4E3, TPD52L1, WDHD1, CD24, HMGB2, GINS4, DTL, FRY, MT-ND2, ELF5, SPAG7, CCDC34, RIMS1, DEPDC1B, DIPK2A, RMND5A, RDH10, RCAN2, NAP1L3, C1RL, ZC3H12A, HTRA1, HDAC10, SYT4, SVIL, MDGA1, GTF2H5, TPM4, GUCY1A1, SACK1D, GLRX, TARS3, CAPN13, SMAP1, VWA5A, SKA3, CDC6, H2BC14, PRICKLE2, CDKN1A, CDK19, MT-ND5, SDC1, PGM1, EPHA6, PABPC5, ANKRD6, IFI44, SAMD5, DHRS2, MICAL1, RLN2, GADD45G, UGT2B15, CADM2, CIMAP3, DGKB, H3C2, VTA1, COL23A1, BIRC3, DNALI1, ARHGAP29, PITPNC1, F5, TOP2A, TEAD1, P4HA1, GBP1, C2orf72, COL5A2, FZD4, DISP1, APLN, TSPAN5, BRCA1, NUSAP1, CCDC141, DDX43, RALYL, BEND4, H2AC13, PTGR1, CHST2, GSTA4, TBC1D4, TNFRSF19, AURKA, EPS8L1, IL36RN, CTSO, BAZ2A, KIF15, SLC22A3, NMNAT2, SLC35F1, SH3BGRL, UBE2J1, MAPK13, ADD3, ACTA2, CLSPN, ERRFI1, TULP4, CYP2E1, ANKRD65, MAGEC2, MNS1, CCDC80, SLC45A1, HES6, UGDH, MED19, UGT8, TSPYL4, CEP55, JAG1, GPSM2, LAMB3, WDR76, PLEKHN1, ESCO2, MT-ND1, XRCC2, H2BC17, TMEM181, JDP2, EZH2, NCAPG, ITPRIP, TENM1, TUBA3D, ERCC6L, RRM2, CENPE, NEMP2, KIF20A, RNF122, MT-CYB, PRSS23, SPC24, EXO1, ACVR1, PNMA1, PRKAA2, BUB1B, EFS, AURKB, CAPN2, CKAP2L, TNFRSF12A, H1-0, MYO1E, VIM, KIF18A, ZPLD1, TUBB3, SMPD2, ADAMTS1, NIBAN1, PLK4, MYL9, BCAM, PAGE1, GAS2L3, GBP2, UGT2B10, LMNB1, ID4, NAT1, PRXL2A, EFNB2, ZFAND4, RAD51AP1, GSTA1, PTGER4, ACKR3, KIF20B, E2F7, RIN2, GASK1B, IGF2BP3, RLN1, CCDC136, LCP1, ZNF367, SPON2, UGT2B11, ABCD3, PNRC1, ANK1, HSPA2, SLFN5, ZWINT, MEAF6, MEGF6, HSPB8, DSCC1, MELK, H2AC11, FUCA2, EZR, CD163L1, SPART, H2BC11, TNS2, CACNA1H, WNT7B, RGS16, ZNF728, MAGEB6, HSD17B12, ADRA2A, DSEL, UGT2B28, STEAP4, NAV1, MT-ATP6, THBS1, SGO1, MEAK7, ARHGEF17, REP15, DTX3, RAMP1, PTGFR, MIPEP, PXDN, POPDC1, COL18A1, S100P, IQGAP2, ABHD17C, CLU, SLC4A4, TYRP1, GNMT, UGT2B17, ACP3, DYNLT1, KIAA0513, CENPK, ANKRD29, TUBA3E
Column: 41598_2023_45199_MOESM2_ESM.xlsx-DGE_R1881_treatment-Gene_Name
Caption: expressed genes when alternative MED19 is overexpressed, with only 22 genes overlapping (Supplementary Table **S1**)  Supplementary Table S1

Paper: PMC10600210
